Source: Rummagene, which extracts columns of genes from supplementary tables. Genes are given as human symbols even where the study used another organism, and not in the table's order.

Genes (29): ADGRB1 AMACR CDKL3 CHRNA3 CPNE6 CSNK1G2 EGFLAM FBXL7 JAKMIP1 MICAL2 MIDEAS MPO NCF4 PPIL2 PTPRN2 RAB3B RHOT2 RPTOR SCN4A SKI SLC44A4 SLC50A1 SNRPB SPEG TAP1 VSX1 ZC2HC1A ZNF700 ZNF714
Column: 13148_2021_1113_MOESM1_ESM.xlsx-Suppl2_EWAS-Unnamed_3
Caption: This study was based on the Swedish Adoption/Twin Study of Aging (SATSA) [**1**]  Additional file 1. Supplementary tables

Genes (89): ABCG1 AOX1 AP2A2 APLP1 ARSB ASB2 ATOH8 BAHCC1 BPIFB1 BUD13 CALML6 CCM2 CFAP95 CHD9 CMKLR1 CPLX2 CTSZ DENND2D DGKZ DHCR24 DKK1 DNAH6 ELOVL2 ENPP6 ERCC1 FAHD2B FAM184A FBN3 FBXO36 GIGYF2 H1-6 HIVEP3 HLA-F ITGAE ITGAL JAKMIP1 JUNB KLK1 LANCL2 LCN15 LDHC MELTF MGLL MSRB1 MUC2 MYO5C MYOCD NRBP2 OVGP1 PACSIN1 PALM PAPSS2 PARD6G PDE6B PEBP4 PFKL PGBD2 PHYHD1 PLXNA3 POGLUT2 PRRC2A RAB26 RASA3 RBPJ RCC2 RELA RGL2 RIN3 RPTOR S1PR2 SEMA7A SLC66A3 SLC9D1 SLCO4A1 SLCO5A1 SPAG6 SREBF1 SRSF7 STK32C STRIP1 TBCD TBX2 TEDC1 TNXB TSPOAP1 ULBP2 VWA5B2 ZC3H12A ZNF557
Column: 13148_2021_1113_MOESM1_ESM.xlsx-Suppl12_EWAS_traits-Unnamed_3
Caption: This study was based on the Swedish Adoption/Twin Study of Aging (SATSA) [**1**]  Additional file 1. Supplementary tables

Paper: PMC8223329
